Gene lists read by software from the paper's tables and supplementary files (Rummagene). Names were converted to human gene symbols, whatever the organism studied; row order is not kept.

Genes (1088): AASS, ABCA1, ABCA8, ABCA9, ABCC3, ABCG1, ABI3BP, ABLIM2, ACCSL, ACKR5, ACP5, ACSL5, ADA2, ADAM19, ADAM28, ADAM33, ADAMTS18, ADAMTS19, ADAP2, ADARB2, ADCY7, ADGRD1, ADGRD2, ADGRG2, ADGRG3, ADGRG5, ADIPOQ, ADORA2A, ADORA2B, ADORA3, ADRA2A, ADRB2, AFP, AGTPBP1, AGTR2, AHNAK2, AK4, AKR1D1, ALDH18A1, ALDH1A1, ALDOB, ALKAL1, ALOX15B, ALOX5, ALOX5AP, AMER3, AMHR2, AMY2A, AMZ1, ANGPTL2, ANGPTL4, ANGPTL5, ANGPTL7, ANK2, ANKEF1, ANKRD22, ANKS1B, ANTXR1, ANXA8, AOAH, AOC3, APCDD1, APELA, AQP1, AQP5, ARHGAP15, ARHGAP18, ARHGAP25, ARHGAP27, ARHGAP28, ARHGAP30, ARHGAP45, ARHGDIB, ARHGEF1, ARHGEF39, ARL4C, ARSL, ASAP3, ASB9, ASIC4, ASXL3, ASZ1, ATF3, ATP1B1, ATP2B2, ATP2C2, ATP6V0D2, ATP6V1C2, ATP6V1G3, ATP8A1, B3GALT5, BANK1, BASP1, BATF3, BCL2, BCL2L14, BCL2L15, BCO2, BDH1, BEND6, BEST3, BGLAP, BHLHE22, BHLHE23, BHLHE40, BIN2, BLK, BLNK, BLVRA, BMP15, BMP3, BOC, BRD2, BTK, C12orf75, C1QA, C1QB, C1QC, C1QL2, C1QTNF2, C1QTNF3, C1QTNF5, C1QTNF6, C1QTNF8, C1orf53, C3, C5AR1, C6orf132, C6orf58, CA9, CACNA1B, CACNA1I, CADM1, CALCR, CALHM4, CALHM5, CALHM6, CAMK1G, CAMKK1, CAMP, CAPN3, CAPN6, CARD11, CASP14, CATIP, CAV1, CAV2, CAVIN1, CCBE1, CCDC125, CCDC146, CCDC169, CCDC175, CCDC177, CCDC3, CCDC57, CCDC89, CCL1, CCL19, CCL4, CCL5, CCND3, CCNJL, CCR2, CCR5, CD163, CD180, CD1B, CD2, CD244, CD300LG, CD36, CD3D, CD48, CD5, CD74, CD80, CD83, CDH13, CDH17, CDH2, CDH22, CDH3, CDHR4, CDK15, CDON, CEBPA, CECR2, CELF2, CENPV, CEP126, CERS4, CFH, CHODL, CHRD, CHRDL1, CHRDL2, CHRM4, CHRNA4, CHST1, CHST15, CHST9, CIITA, CILP, CILP2, CLCF1, CLCN2, CLEC19A, CLEC3A, CNKSR2, CNN2, CNTLN, COL14A1, COL15A1, COL1A1, COL1A2, COL22A1, COL24A1, COL26A1, COL3A1, COL5A1, COL5A2, COL6A1, COL6A2, COL6A3, COL8A1, CORO2B, COTL1, CPLX2, CPNE9, CREB5, CRLF1, CRLF2, CRTAM, CSF1R, CSF2RA, CSF2RB, CSF3R, CSRNP3, CST7, CSTA, CTNNA2, CTNNAL1, CTNND2, CTSG, CTSS, CTTNBP2, CUX2, CXADR, CXCL12, CXCL14, CXCR1, CXCR4, CYB561, CYBB, CYGB, CYP26A1, CYP4F11, CYRIA, CYSLTR2, CYTH4, DACH1, DCHS2, DCLK1, DCLK3, DCN, DCSTAMP, DDC, DEGS2, DGAT2, DGKI, DIO3, DIRAS2, DKK1, DLGAP2, DLX3, DLX6, DMBT1, DMP1, DNASE1L3, DNASE2B, DNMT3B, DOCK2, DOCK3, DOK2, DOK4, DPP10, DPP4, DPT, DPYD, DPYSL4, DRAM1, DRC11, DRD1, DSCAM, DSG2, DST, DUSP26, DUSP4, DUSP5, DYNLRB2, DYNLT5, ECM1, EFCC1, EFHB, EGLN3, EIF4E1B, ELN, ELOVL2, EMB, EMID1, EMILIN2, EMILIN3, EMP1, EMX2, ENC1, ENO2, ENOX1, ENPEP, ENPP1, EOMES, EPHA3, EPHX4, ERBB3, ETV1, ETV4, EVI2A, EVL, EYA2, EZR, F10, F2RL2, F3, F7, F8, FABP4, FAM107A, FAM13C, FAM163A, FAM167A, FAM180A, FAM78A, FAM81A, FBLN1, FBLN5, FBLN7, FBN2, FBP1, FBXO15, FCER1G, FCER2, FES, FGF12, FGF16, FGF18, FGF2, FGF9, FGR, FIGNL2, FILIP1, FJX1, FKBP1B, FLT3, FMNL1, FMOD, FN1, FNDC1, FNDC5, FOXC2, FOXE1, FOXF2, FOXJ1, FRAS1, FST, FSTL3, FSTL5, FUT7, FYB1, GAB3, GABBR2, GABRA3, GABRD, GABRP, GADL1, GALNT16, GALNT3, GAS1, GAS6, GASK1A, GCH1, GCHFR, GCNT2, GDF10, GDF11, GDF2, GDF5, GDF7, GDNF, GEM, GFI1, GFRA1, GFRA3, GFRA4, GGT5, GK, GLI1, GLIS3, GMIP, GPC3, GPC6, GPM6B, GPNMB, GPR141, GPR158, GPR174, GPR18, GPR35, GPR65, GPRIN3, GRB7, GREM2, GRIA1, GRIK3, GRIK4, GRIN2C, GRIN3B, GRM4, GSTA3, GSTT1, GXYLT2, GYS2, HABP2, HAL, HAPLN2, HAVCR1, HBE1, HCK, HCLS1, HDC, HEPACAM, HEPHL1, HES1, HHEX, HHIPL1, HNF1B, HOXA10, HOXA11, HOXB13, HOXC11, HOXD10, HOXD11, HOXD12, HOXD9, HPSE, HPSE2, HPX, HRG, HRH4, HS3ST1, HS3ST5, HSPB7, HTR1F, HTRA1, HTRA3, HVCN1, IBSP, ICOS, IFI30, IFITM5, IGFALS, IGFBP2, IGLL1, IGSF11, IGSF3, IGSF6, IKBKE, IKZF1, IKZF3, IL11, IL12B, IL17B, IL17REL, IL18RAP, IL1R2, IL21R, IL2RB, IL2RG, IL31RA, IL5RA, IL6R, ILDR1, ILDR2, INA, INHBA, INPP5D, INPP5J, IPCEF1, IQGAP2, IRAG2, IRX6, ISLR2, ISM1, ITGA2B, ITGA4, ITGAD, ITGB2, ITGB3, ITIH5, IYD, JCHAIN, KAZALD1, KCNAB2, KCNB2, KCNC2, KCND2, KCND3, KCNG1, KCNJ12, KCNK2, KCNS3, KCNT2, KCTD8, KIAA0408, KIAA1549L, KIAA1755, KIF25, KIF5C, KL, KLF4, KLF5, KLHL14, KLHL6, KLRD1, KNG1, KRT15, KRT23, KSR2, LACC1, LAMB3, LAMC2, LAPTM5, LAT2, LCP1, LCP2, LECT2, LGI3, LGR5, LHFPL3, LHX6, LIFR, LIM2, LIMD2, LINGO2, LIPC, LIPG, LIPI, LMNB1, LOX, LOXL2, LOXL3, LOXL4, LPAR3, LPAR5, LPXN, LRG1, LRP1B, LRP4, LRRC17, LRRC25, LRRC26, LRRC3B, LRRC4C, LRRC56, LRRC73, LRRN1, LRRN4, LUM, LURAP1, LUZP2, LY86, LY9, LY96, LYG2, LYN, LYPD6B, LYZ, LZTS1, LZTS3, MAL2, MALL, MAP3K15, MAPK11, MARCO, MAST3, MATK, MATN1, MATN4, MBL2, MBP, MCHR2, MECR, MEF2B, MEF2C, MELTF, MEOX2, MEP1B, MEPE, MET, METRN, METTL24, MFAP2, MFAP3L, MFAP5, MFNG, MGAT5B, MGST1, MGST2, MILR1, MIXL1, MKX, MLKL, MLNR, MLPH, MMEL1, MMP13, MMP23B, MN1, MOB3B, MOXD1, MPEG1, MPO, MPZL3, MSRB3, MST1, MSX1, MTCL3, MUC13, MXRA5, MXRA8, MYB, MYO1F, MYO1G, MYO7A, MYOF, MYORG, MZB1, NACAD, NBEAL2, NBL1, NCF1, NCF2, NCF4, NCKAP1L, NCS1, NDRG4, NECAB1, NETO2, NEXMIF, NFATC2, NIPAL1, NLGN1, NLGN3, NLRC3, NMNAT3, NMU, NOTUM, NPDC1, NPL, NR2F1, NREP, NRIP3, NRN1, NRTN, NT5E, NTM, NTN1, NTN4, NTNG1, NTRK2, NUDT6, NUGGC, NUP210, NWD2, NXPH2, NXPH3, NYAP2, ODF2L, OGN, OLFML1, OMD, OMG, OSR1, OSR2, OSTN, OVOL2, OXTR, P2RX1, P2RY10, P2RY13, P2RY4, P2RY6, P2RY8, P3H2, PABPN1L, PAK1, PAK6, PANX3, PAPPA2, PAQR9, PARVG, PASD1, PAX3, PCDHAC2, PCDHGA2, PCGF5, PCNX2, PCSK2, PCYT1B, PDCD1, PDCD1LG2, PDE1A, PDE6B, PDE6H, PDGFRA, PDK4, PDLIM4, PEAK3, PERM1, PEX11B, PGR, PHACTR3, PHETA1, PHEX, PHLDA2, PI15, PI3, PIK3R5, PINLYP, PITX2, PKD1, PKHD1, PKN3, PKNOX2, PLA1A, PLA2G3, PLA2R1, PLCG2, PLCH1, PLCXD1, PLD4, PLEK, PLEKHA2, PLEKHG7, PLEKHH1, PLEKHN1, PLG, PLIN5, PLPP4, PLPPR4, PLXDC1, PLXNA4, PLXNC1, POFUT4, POU2AF1, POU3F4, PPARGC1B, PPM1H, PPP1R14C, PPP1R16B, PPP1R3G, PPP2R2C, PRAM1, PRF1, PRG4, PRKAA2, PROK2, PRPS2, PRR15, PRR5, PRRX1, PRSS57, PSD2, PSTPIP1, PSTPIP2, PTAFR, PTBP3, PTPN22, PTPN6, PTPN7, PTPRC, PTPRE, PTPRO, PTPRT, PXDN, QPCT, QPRT, RAB26, RAB37, RAB39A, RAB3C, RAB44, RAC2, RADIL, RAMP1, RASAL3, RASD1, RASD2, RASGRF1, RASGRP1, RASL10B, RASSF2, RASSF5, RASSF6, RBM47, RBP1, RBP2, RBP7, RBPJL, RCAN1, RCSD1, REC8, RFLNB, RFTN1, RGMA, RGS11, RGS16, RGS18, RGS7BP, RGSL1, RHOBTB1, RHOG, RHOU, RHPN2, RIMS1, RIPK3, RIPOR2, RLN3, RNASE6, RNF157, RNF208, ROBO1, ROBO2, RPH3A, RSPO1, RSPO2, RTN1, RUFY4, S100A9, S1PR4, SACK1F, SACK1G, SALL4, SAMD7, SAMSN1, SASH3, SATB2, SBSPON, SCML4, SCN5A, SCNN1D, SCRN1, SCRT2, SCUBE3, SCX, SELP, SELPLG, SEMA3C, SEMA3D, SEMA3E, SEMA4B, SEMA5A, SERPINB1, SERPINB12, SERPINB5, SERTM1, SERTM2, SFRP5, SFTPC, SGK2, SH2D1A, SH2D1B, SH2D4B, SH3BP1, SH3D19, SH3TC2, SHISA2, SHOC1, SHTN1, SIAH3, SIDT1, SIGLEC1, SIGLEC15, SIRPA, SIX2, SKI, SLA, SLC11A1, SLC12A5, SLC13A4, SLC16A13, SLC16A3, SLC16A9, SLC18A2, SLC1A6, SLC22A3, SLC24A2, SLC24A3, SLC24A4, SLC26A1, SLC26A7, SLC27A6, SLC2A6, SLC2A9, SLC34A2, SLC35G2, SLC44A3, SLC45A3, SLC4A8, SLC6A13, SLC6A4, SLC7A11, SLC8A1, SLC9A2, SLC9B2, SLCO1B1, SLCO2B1, SLIT2, SLIT3, SLITRK5, SLITRK6, SMIM5, SMOC1, SNTG2, SNX10, SORBS2, SOST, SPAM1, SPEF2, SPHKAP, SPI1, SPOCK3, SPON1, SPON2, SPP1, SPTBN5, SRCIN1, SRD5A2, SRGN, SRPX2, SSTR2, SSTR3, ST18, STAB1, STEAP4, STK31, STK32C, STOM, STON2, STRA8, SUCNR1, SULF1, SUSD1, SUSD3, SV2C, SVEP1, SYK, SYNC, SYNDIG1L, SYNPO2, SYT1, SYT15, SYT17, SYT8, SYTL1, SYTL4, TAAR1, TACC2, TACR1, TAFA1, TAFA2, TARP, TASL, TBX1, TBX10, TBX15, TBXAS1, TCF7, TCHH, TCP11, TEC, TESC, TESPA1, TFCP2L1, TFEC, TGFBI, TGM3, THEMIS2, TIMD4, TLR4, TLR7, TLX2, TM4SF19, TMC5, TMC7, TMEFF1, TMEM108, TMEM132D, TMEM154, TMEM221, TMEM255B, TMEM268, TMEM273, TMEM278, TMEM59L, TMEM61, TMEM71, TMOD2, TMPRSS3, TMPRSS6, TMSB15B, TMTC1, TNC, TNFRSF11B, TNFRSF19, TNFRSF1B, TNFSF15, TNN, TNXB, TOM1L1, TPD52L1, TPPP, TPPP3, TPTE2, TRIL, TRIM36, TRIM66, TRIM71, TRNP1, TRPC3, TRPM2, TSHB, TSPAN1, TSPAN18, TSPAN2, TSPAN8, TTC29, TTR, TUBB2A, TWIST2, UGT8, UNC5C, USP35, VAV3, VCAM1, VCAN, VEGFA, VEGFC, VEGFD, VEPH1, VILL, VIPR1, VIPR2, VLDLR, VSIG4, VSTM2B, VSTM2L, VTN, VWA1, WASF1, WNT4, WNT5B, WNT9A, WNT9B, XCL1, XCR1, XDH, XKR4, XRRA1, XYLT1, YJEFN3, ZAR1, ZAR1L, ZC3H12D, ZNF385D, ZNF536, ZNF804B, ZNF831, ZP1
Column: pnas.2219757120.sd01.xlsx-2lfc-Unnamed_0
Caption: Dataset S01 (XLSX)  Click here for additional data file

Paper: PMC10175837
